Paper: PMC12518348 (part 1 of 7)
Gene lists read by software from the paper's tables and supplementary files (Rummagene). Names were converted to human gene symbols, whatever the organism studied; row order is not kept.

Column: Table2.xlsx-LI_up-external_gene_name
Genes (245): A1BG, A2M, ABAT, ABCB11, ABCC2, ABCC6, ACAA1, ACADSB, ACAT2, ACSL1, ACSL4, ACSM2A, ACSM2B, ADGRG6, AGT, AGXT, AHSG, AKR1C1, AKR1C2, AKR1C3, ALAS2, ALB, ALDH1A1, ALDH2, ALDH4A1, ALDH8A1, AMBP, ANG, ANPEP, APMAP, APOA1, APOA2, APOB, APOC1, APOC2, APOE, APOH, ARG1, ARL6IP1, ASGR1, ASL, ASS1, ATF5, ATP2B2, AZGP1, BHMT2, C1R, C1S, C2, C3, C4A, C4B, C5, C6, CA5A, CD14, CD24, CD4, CDH1, CDO1, CEBPA, CERS2, CES1, CFB, CFH, CFHR1, CFHR2, CFI, CHDH, CIDEB, CLDN1, CLU, COL2A1, CP, CPS1, CRYL1, CRYZ, CSF3R, CTSB, CTSD, CYB5A, CYBA, CYP27A1, CYP3A5, CYP3A7, CYP4F3, CYP4V2, CYP51A1, DEFA1B, DHCR24, DHCR7, EBP, EFNA1, EHHADH, ELOVL6, EPB41, EPHX1, ERLIN1, ERRFI1, ETNK2, F10, F11R, F5, FADS1, FADS2, FASN, FDPS, FGA, FGB, FGG, FMO5, FTL, FXYD2, FZD5, GATM, GC, GCH1, GLUD1, GLYCTK, GPAM, GPC3, H4C11, HAMP, HBA1, HBA2, HBB, HBG1, HBG2, HEMGN, HMGCR, HMGCS1, HMGCS2, HMOX1, HP, HPN, HYAL1, IDH1, IDI1, IGFBP2, IL1RN, INSIG1, IQGAP2, ITIH4, KHK, KLB, KRT18, KRT8, KYNU, LEAP2, LEPR, LIPA, LIPG, LPIN2, LRG1, LSR, MAN1A1, MBNL3, MGST1, MLXIPL, MPO, MSMO1, MST1, MT1E, MT1M, MT2A, MYO1B, NHERF1, NIPSNAP1, OIT3, ORM1, PBLD, PC, PCK2, PCSK6, PDIA4, PGRMC1, PIK3AP1, PIPOX, PLA2G2A, PLG, PON3, POR, PPP2R1B, PRG4, PRLR, PRTN3, PSD4, PTGR1, PTP4A1, PTPRF, QPRT, RAB3B, RARRES2, RDH11, RELN, RGN, RIDA, RNASE4, RNF152, RRBP1, S100A8, SARDH, SC5D, SCARB1, SCD, SDC1, SELENOP, SEMA4G, SEPHS2, SERPINA1, SERPINA10, SERPINA3, SERPINF2, SERPING1, SHMT1, SLC13A5, SLC25A15, SLC25A37, SLC37A4, SLC38A3, SLC39A14, SLC40A1, SLC4A1, SLCO2B1, SORD, SPP2, SPTA1, SQLE, ST6GAL1, STAB2, SYT7, TENT5C, TF, TFR2, TMCC2, TMEM176A, TMEM176B, TMT1A, TSKU, TST, TTC39C, UGDH, VCAM1, VTN, XBP1

Column: Table2.xlsx-LI_down-external_gene_name
Genes (259): ABCC9, ABLIM1, ABLIM2, ACTA1, ACTC1, ACTN2, ADCY2, ADCY5, ADCY6, ADPRHL1, ADSS1, AFAP1L1, AHNAK, AK1, AKAP6, ALDOA, ALPK2, ALPK3, AMOTL1, ANK2, ANK3, ANKRD1, ANTXR1, ATP1A3, ATP1B4, ATP2A1, ATP2A2, B4GALNT3, BIN1, BZW2, CA3, CACNA1C, CACNA2D1, CAP2, CAPN3, CASZ1, CAV1, CAVIN1, CCDC141, CCND2, CD34, CELF2, CKM, CKMT2, CMYA5, COL12A1, COL15A1, COL1A2, COL21A1, COL4A2, COL5A3, COX6A2, COX7A1, CPT1B, CRIP2, CRYAB, CRYBG3, CSPG4, CTNNA3, DES, DMD, DMPK, EEF1A2, EGLN3, ELN, ENO3, FABP3, FBN2, FBXO32, FEM1A, FGF12, FHL1, FHL2, FHL3, FHOD3, FILIP1, FLNC, FRAS1, FRY, FSTL1, FZD1, GAS6, GJA1, GPD1L, GPRC5B, GYS1, HRC, HSPB6, HSPB7, HSPB8, HSPG2, IGFBP5, INPP4B, ITGA7, KIF1A, KIF1B, KLHL31, KLHL41, LAMA2, LAMC1, LBH, LDB3, LDHB, LIMCH1, LIMS2, LMO7, LPL, LRIG1, LRRC2, MAP3K20, MAP4, MAP7D1, MAST2, MB, MEF2C, MFGE8, MLIP, MMP2, MTCL2, MXRA7, MYBPC1, MYBPC3, MYH3, MYH7, MYH7B, MYH8, MYL2, MYL3, MYL4, MYL7, MYL9, MYLK3, MYO18A, MYO18B, MYOCD, MYOM1, MYOM2, MYZAP, NAV1, NCAM1, NDRG4, NEB, NEBL, NES, NEXN, NFIB, NFIX, NIBAN1, NIPSNAP2, NOTCH3, NPNT, NPPA, NR4A1, NREP, OBSCN, OLFML2A, PADI2, PALLD, PAM, PARM1, PCDH7, PCNT, PDE4DIP, PDK4, PDLIM3, PDLIM5, PDZD2, PFKM, PFKP, PHACTR1, PKIA, PKM, PKP2, PLCD3, PLCXD3, PLEC, PLN, PMP22, PODXL, POPDC1, POSTN, PPP1R12B, PPP2R3A, PPP2R3B, PRKAA2, PROB1, PTP4A3, PYGB, PYGM, RBM20, RBM24, RGMA, RGS5, RHOQ, RNF150, RRAD, RYR1, RYR2, SAMD4A, SCN4A, SCN5A, SCN7A, SELENOW, SEMA6C, SFRP1, SGCB, SGCD, SH3PXD2A, SH3RF2, SIPA1L2, SLC25A4, SLC2A4, SLC38A1, SLC41A1, SLC4A3, SLC8A1, SNTA1, SORBS2, SPARCL1, SPEG, SRL, SSPN, STAC3, SVIL, SYNM, SYNPO, SYNPO2, SYNPO2L, SYPL2, TACC2, TBX20, THSD4, TLN2, TMEM38A, TMOD1, TMTC1, TNNC1, TNNI1, TNNI2, TNNI3, TNNT2, TNNT3, TNXB, TPM1, TPM2, TRAK1, TRIM72, TTN, TXNIP, USP13, USP2, USP28, VCAN, VLDLR, VWF, WNK2, XIRP2, YBX3, ZNF106

Column: Table2.xlsx-HM_up-external_gene_name
Genes (98): ABLIM1, ACOT11, ACTC1, ADAM23, ADCY5, ADCY6, ALPK2, ANKRD1, ATP1A3, B4GALNT3, CACNA1C, CACNB2, CCDC141, CCND2, CDH2, CHRM2, CKMT2, CNN1, COL21A1, CRIP2, CTNNA3, DKK3, FABP3, FBN2, FGF12, FHL2, FHOD3, FZD1, GATA4, GATA6, GJA1, GNG7, GPRIN3, HAND2, HEPH, HSPB7, KIF1A, KIF26B, LARGE1, LBH, LIMS2, LPL, LTBP1, MB, MICAL3, MYBPC3, MYH7, MYH7B, MYL2, MYL3, MYL4, MYL7, MYL9, MYOCD, MYZAP, NAV1, NCAM1, NDRG4, NEBL, NPPA, NREP, PALLD, PAM, PARM1, PCDH7, PDZD2, PFKP, PHACTR1, PKP2, PLCXD3, PLEKHA7, PLN, POPDC1, PPP1R12B, PTGDS, PYGB, RBM20, RBPMS2, RCAN2, RHOQ, RNF207, RYR2, SCN5A, SFRP1, SH3RF2, SLC25A4, SLC4A3, SLC5A1, SLC8A1, SORBS2, TBX20, TENM2, THSD4, TNNC1, TNNI3, TNNT2, TPM1, WNK2

Column: Table2.xlsx-HM_down-external_gene_name
Genes (142): A1BG, ABCB11, ABCC2, ABLIM2, ACADSB, ACSL4, ACTA1, ADCY2, ADH1B, AGT, AGXT, AHSG, AKR1C1, AKR1C2, ALB, ALDH1A1, AMBP, ANG, ANPEP, APOA1, APOA2, APOB, APOC1, APOC2, APOE, APOH, ARG1, ASGR1, ASS1, ATF5, ATP1B4, ATP2A1, AZGP1, BHMT2, BIN1, C1S, C2, C3, C4A, C4B, C5, C6, CA3, CAPN3, CFB, CFH, CFI, CLDN1, CLU, CP, CPS1, CYP3A7, CYP4F3, DHCR24, DHCR7, DLK1, EPHX1, ERBB3, ERRFI1, F5, FASN, FGA, FGB, FGG, FHL3, FTL, GATM, GC, GPAM, GPC3, HAMP, HBA1, HBA2, HBB, HBG1, HBG2, HMGCS1, HMGCS2, HP, HPN, IGF2, INSIG1, ITIH4, KLHL41, LEAP2, LEPR, LRG1, MBNL3, MGST1, MLXIPL, MSMO1, MST1, MT1E, MT1M, MT1X, MT2A, MYBPC1, MYH3, MYH8, NEB, NNMT, ORM1, PADI2, PC, PCK2, PCNT, PCSK6, PDLIM3, PEG10, PFKFB3, PLA2G2A, PLG, PLIN4, POR, PTP4A1, PYGM, RELN, RYR1, SCARB1, SCD, SDC1, SELENOP, SERPINA1, SERPINA10, SERPINA3, SERPINF2, SERPING1, SLC13A5, SLC38A3, SLC4A1, SLC7A2, SPTA1, STAC3, SYPL2, TF, TFR2, TMT1A, TNNI2, TNNT3, TPM2, TRIM72, VTN

Column: Table2.xlsx-SM_up-external_gene_name
Genes (44): ABLIM2, ACTA1, ADCY2, AMOT, AMOTL1, ANKRD23, ATP1B4, ATP2A1, BIN1, CA3, CAPN3, CLTCL1, CSPG4, ENO3, FBXO32, FHL1, FHL3, KLHL41, MEF2C, MYBPC1, MYH3, MYH8, NEB, NFIX, PADI2, PCNT, PDLIM3, PFKFB3, PLIN4, PYGM, RGMA, RYR1, SCN4A, SPTB, STAC3, SYNPO2, SYPL2, TBX15, TMEM38A, TNNI2, TNNT3, TPM2, TRIM72, YBX3

Column: Table2.xlsx-SM_down-external_gene_name
Genes (133): A1BG, A2M, ABCB11, ACADSB, ACSL4, ADCY5, AGT, AGXT, AHSG, AK4, AKR1C1, AKR1C2, ALAS2, ALB, ALDH4A1, ALDOC, AMBP, ANPEP, APOA1, APOA2, APOB, APOC1, APOC2, APOE, APOH, ARG1, ASGR1, ASS1, ATF5, AZGP1, C2, C3, C4A, C4B, C5, C6, C7, CACNA1C, CDH2, CFB, CFI, CGNL1, CLU, CP, CPS1, CYB5A, CYP3A7, CYP4F3, DHCR24, DHCR7, DSP, EPHX1, F5, FBN2, FGA, FGB, FGF12, FGG, FHL2, FHOD3, FTL, GATA6, GC, HAMP, HBA1, HBA2, HBB, HBG1, HBG2, HMGCS1, HMGCS2, HP, HPN, IGFBP2, INSIG1, ITIH4, KIF1A, KRT18, KRT8, LBH, LEAP2, LEPR, LRG1, MASP1, MBNL3, MGST1, MSMO1, MST1, MYBPC3, MYL3, MYL4, MYL7, MYL9, MYZAP, NDRG4, NEBL, NPPA, ORM1, PCSK6, PKP2, PLA2G2A, PLCXD3, PLG, PLN, PSD3, PYGB, RYR2, SCD, SCN5A, SDC1, SERPINA1, SERPINA10, SERPINA3, SERPINF2, SLC13A5, SLC25A37, SLC38A3, SLC4A1, SLC4A3, SLC8A1, SORBS2, SORD, SPTA1, ST6GAL1, TBX20, TF, TFR2, TGM2, TMEM176A, TMEM176B, TNNI3, TNNT2, VTN

Column: Table3.xlsx-LI_Gestation-external_gene_name
Genes (131): ABCB4, ACRBP, ACTA2, ADIRF, AFP, AHNAK2, ALOX12, ALS2CL, ANGPTL2, ANKRD33B, APBB3, APOC4, APOL1, APOL4, AQP9, ARHGEF12, ARID3A, ARMCX1, ATOH8, ATP8B1, ATXN7, BCO2, BGN, BIRC3, BLMH, BLNK, C7, CADM4, CBLC, CCL19, CCN1, CDHR1, CELSR3, CHRM2, CMTM5, COL24A1, COL2A1, COL4A4, CTNNBIP1, CYFIP2, CYP19A1, CYP2D7, DBNDD1, DDX25, DPP10, DUSP9, EGF, ELOVL4, ELOVL7, EPB41L1, FAM110D, FAM217B, FNDC5, FRY, GALNT7, GCSAML, GJB2, GP1BA, GP5, GP6, GP9, GPRASP2, GRB14, GSTP1, GTF3C6, HAS2, HIC2, HOMER1, HSD11B1, HSD17B13, HSD17B6, HSPA2, INHBA, IRF6, ITGA2B, KCTD14, KIAA0513, LAMA5, LGALSL, LIF, LMOD1, MAP3K21, MLF1, MPIG6B, MPL, NAT2, NEMP2, NFIA, NPTXR, NRAS, NRGN, OAF, PAK3, PAPSS1, PDZD4, PF4, PFN2, PI15, PLCH1, PRKCD, PTGDR2, PTX3, PZP, R3HCC1, RAB24, RAB37, RNF157, SGIP1, SH3RF1, SLC29A2, SP140L, STK26, SUPT3H, SYNPO2, TAGLN, TCEAL5, THRSP, TMEM40, TREML1, TRIM71, TRNP1, TRPC6, TUBE1, TWNK, UPB1, USP51, VEGFA, VNN1, WNK4, ZBTB46, ZFTA

Column: Table3.xlsx-LI_Survival-external_gene_name
Genes (2139): A1BG, ABAT, ABCA10, ABCA5, ABCA7, ABCB1, ABCB10, ABCB4, ABCB6, ABCC3, ABCC4, ABCC5, ABCF3, ABCG2, ABHD2, ABI2, ABLIM1, ABTB1, ACACB, ACAT1, ACBD4, ACKR1, ACOT4, ACSBG1, ACSL6, ACSM2B, ACSM5, ACSS1, ACTG1, ACTR3C, ADAM12, ADAM19, ADAM33, ADAMTS14, ADAMTS5, ADAMTS6, ADAR, ADCY3, ADCY7, ADD1, ADD2, ADD3, ADGRG1, ADGRL3, ADGRV1, ADIPOR1, ADIPOR2, ADISSP, ADK, AFAP1L2, AFF1, AFF2, AFG2A, AFP, AGAP2, AGAP3, AGO2, AGPAT4, AGRN, AGTPBP1, AHCYL1, AHNAK2, AHSP, AK2, AKAP19, AKNA, AKR1A1, AKR1B10, AKR1C3, AKR1C4, AKR1E2, AKR7L, ALAD, ALAS2, ALDH1A3, ALDH1B1, ALDH2, ALDH3B1, ALKBH2, ALOX12, ALOX15, ALOX15B, ALPK3, ALS2CL, AMPD3, ANG, ANGPT2, ANK1, ANKLE1, ANKRD18B, ANKRD27, ANKRD33B, ANKRD36, ANLN, ANO10, ANO5, ANP32B, ANTKMT, ANXA11, ANXA2R, ANXA4, ANXA7, AOPEP, AP1S1, AP4E1, APBB1, APBB3, APH1B, APOBEC3C, APOC1, APOE, APOF, APOL1, APOL3, APOL6, AQP1, ARHGAP11A, ARHGAP19, ARHGAP32, ARHGAP33, ARHGAP6, ARHGDIA, ARHGEF17, ARHGEF35, ARHGEF39, ARHGEF5, ARHGEF6, ARID1A, ARID3A, ARL6IP6, ARMCX1, ARMH4, ARRDC1, ARVCF, ASAP1, ASF1B, ASGR1, ASH2L, ASPM, ASPSCR1, ATAD5, ATG101, ATG14, ATG2B, ATOH8, ATOSB, ATP1B2, ATP1B3, ATP2A1, ATP2A3, ATP7A, ATP8A1, ATP8B1, ATP8B4, AURKB, AZU1, B2M, B3GALNT1, B3GAT3, B3GNT3, B3GNT7, B4GALNT4, BAD, BAIAP2L2, BANK1, BARD1, BATF2, BBOF1, BBS12, BCAP31, BCAR1, BCAR3, BCAT1, BCKDK, BCL11A, BEND5, BEX1, BICRAL, BID, BIN1, BIN2, BIN3, BIRC3, BIRC5, BLCAP, BLM, BLMH, BLNK, BLVRA, BLVRB, BMAL2, BMP2, BMP2K, BMP5, BNIP1, BNIP3L, BPGM, BPNT1, BPTF, BRD3OS, BRD8, BROX, BSG, BSPRY, BST2, BTK, BTN3A1, BUB1, BUB1B, C11orf21, C11orf24, C18orf32, C18orf54, C19orf12, C1QTNF7, C1R, C1S, C1orf226, C21orf58, C2CD5, C4BPA, C4orf46, C8G, C8orf88, C9, C9orf78, CA1, CA2, CA5A, CA8, CADM1, CALCOCO1, CALD1, CALHM6, CAND1, CAP2, CARD10, CARD9, CASP8, CBLC, CBX5, CBX6, CCBE1, CCDC102B, CCDC120, CCDC169, CCDC171, CCDC18, CCDC183, CCDC25, CCDC34, CCDC50, CCDC77, CCDC8, CCDC88B, CCDC88C, CCL16, CCNA2, CCNB1, CCNB2, CCND1, CCND2, CCND3, CCNDBP1, CCNE1, CCNE2, CCNF, CCNG2, CCP110, CCRL2, CCSAP, CD101, CD14, CD151, CD226, CD36, CDC20, CDC25C, CDC27, CDC42EP1, CDC42SE1, CDC7, CDCA2, CDCA3, CDCA4, CDCA5, CDCA7, CDCA7L, CDCA8, CDHR1, CDHR2, CDK1, CDK19, CDKN1A, CDKN1B, CDKN1C, CDKN2D, CDKN3, CDON, CDS2, CDT1, CDYL, CEACAM1, CEACAM6, CEACAM8, CEBPE, CELSR1, CENPA, CENPC, CENPE, CENPF, CENPI, CENPK, CENPL, CENPM, CENPN, CENPP, CENPQ, CENPU, CEP112, CEP135, CEP250, CEP295, CEP44, CEP97, CES1, CES2, CES3, CFAP119, CFTR, CGNL1, CGREF1, CHAF1A, CHAMP1, CHCHD10, CHD3, CHKA, CHMP4A, CHPF, CHRAC1, CHST10, CHST11, CHST12, CHST2, CHST4, CHTF18, CIAO1, CILP, CIMAP1B, CIP2A, CIT, CITED2, CITED4, CIZ1, CKAP2, CKAP2L, CKAP5, CLC, CLCN3, CLCN4, CLDN3, CLDN7, CLEC11A, CLEC5A, CLIC2, CLK1, CLMN, CLPP, CLSPN, CLSTN1, CLTB, CLTRN, CMPK1, CMTM5, CNDP2, CNOT6, CNOT8, CNP, CNPPD1, CNRIP1, COA4, COA7, COCH, COL11A1, COL21A1, COL24A1, COL2A1, COL4A5, COL9A1, COMT, COMTD1, COPRS, COPZ2, COQ4, CORO1B, CORO2B, COXFA4L2, CPA3, CPAP, CPB2, CPED1, CPN2, CPNE1, CPOX, CPSF6, CPT1A, CPTP, CPXM1, CPZ, CR1L, CRACD, CRAT, CRB1, CRCP, CRK, CRLF3, CSGALNACT1, CSPP1, CSRP1, CST3, CST7, CTBP2, CTCF, CTF1, CTHRC1, CTSD, CTSE, CTSG, CTTNBP2, CXCL10, CXCL6, CXXC5, CXorf38, CYB561D2, CYBRD1, CYGB, CYP19A1, CYP27A1, CYP2A7, CYP2B6, CYP2C18, CYP2C19, CYP2C8, CYP2C9, CYP2D6, CYP2E1, CYP4F11, CYP4F2, CYP4F22, CYP4V2, CYS1, CYTL1, DAAM1, DAB2IP, DAG1, DAO, DAPP1, DBH, DBN1, DBNDD1, DBR1, DCAF12, DCAF16, DCK, DCLRE1B, DCP2, DCTN3, DCTN6, DDI2, DDR1, DDX19A, DDX6, DDX60, DDX60L, DECR2, DEDD2, DEF6, DEFA1B, DEFA3, DEFA4, DEFB1, DEK, DENND2A, DENND4A, DEPDC1B, DEXI, DGKI, DGKK, DHRS1, DHRS3, DHX40, DHX58, DIAPH2, DIAPH3, DIO3, DIPK1B, DIPK2A, DISC1, DLAT, DLGAP1, DLGAP4, DLGAP5, DLK1, DLL4, DMRTA1, DMTN, DNAJA3, DNAJA4, DNAJC30, DNAJC6, DNAJC9, DNASE2, DNM3, DNPH1, DOCK11, DOK3, DPF2, DPP4, DRG2, DSC2, DSCC1, DSTYK, DTL, DTNA, DTX1, DUS1L, DUSP9, DUT, DYNC2H1, DYNLT1, DYNLT3, DYRK1A, DYRK1B, DYRK3, DZIP1L, E2F1, E2F2, E2F4, E2F7, E2F8, E4F1, EARS2, EBF1, EBNA1BP2, ECHDC1, ECHDC2, ECHS1, EDF1, EDNRA, EDRF1, EEF1AKMT4, EEF2KMT, EEPD1, EFNA2, EFNA3, EFNA5, EGFL8, EGFLAM, EGLN3, EHBP1L1, EHD4, EIF1AY, EIF1B, EIF2AK1, EIF2AK2, EIF2B2, EIF3G, EIF3L, EIF4G3, EIF5A2, EIF6, ELANE, ELF3, ELK4, ELMO2, EMC10, EME1, EML4, ENDOD1, ENPEP, ENPP7, ENSA, ENTR1, EP300, EPB42, EPHA1, EPHA4, EPOR, EPS8L2, EPSTI1, EPX, ERAL1, ERCC6L, ERFE, ERLN, ERMAP, ERV3-1, ESCO2, ESYT1, ETHE1, ETV7, EXO1, EXOC1, EXOSC4, EZH1, EZH2, F12, F13A1, FAAH, FAAP100, FABP3, FAH, FAHD2A, FAM110A, FAM114A1, FAM117A, FAM117B, FAM120A, FAM177A1, FAM178B, FAM217B, FAM47E, FAM78A, FAM89B, FAM8A1, FANCB, FANCD2, FANCE, FANCI, FANCM, FAR1, FASTKD2, FBN2, FBXL20, FBXL3, FBXL6, FBXL7, FBXO30, FBXO32, FBXO34, FBXO43, FBXO5, FBXO6, FBXO7, FBXO9, FBXW5, FCAMR, FDX1, FECH, FEN1, FERMT3, FETUB, FGD5, FHDC1, FHIP2B, FITM1, FKBP8, FKBPL, FLACC1, FMO3, FNDC5, FOXJ2, FOXO3, FOXO4, FOXQ1, FPGS, FPGT-TNNI3K, FRAS1, FRAT1, FREM1, FRK, FRY, FUCA1, FUT6, FUZ, FYCO1, G2E3, G6PD, GABARAPL2, GALE, GALNT10, GALNT14, GALNT5, GALNT6, GALNT7, GAMT, GAPVD1, GATA1, GATA2, GATA5, GBGT1, GBP1, GBP3, GBP7, GCKR, GCSAML, GDA, GDF11, GDPD5, GFI1B, GFRA1, GFRA2, GGCX, GHR, GIGYF1, GIPC1, GIT2, GJB2, GLDN, GLP2R, GLRX2, GMDS, GMFB, GMPR, GNA15, GNAO1, GNPDA2, GOLT1A, GORAB, GORASP1, GORASP2, GP1BA, GP1BB, GP5, GP6, GP9, GPANK1, GPR137C, GPR153, GPR180, GPR88, GPRASP1, GPSM2, GPT, GPX2, GRAP2, GRIK5, GRINA, GRK6, GRPEL1, GSN, GSR, GSS, GSTP1, GTF2A1, GTSE1, GUCY1A1, GUCY1B1, GUSB, GYPA, GYPB, GYPC, GYPE, H1-2, H1-3, H1-4, H1-5, H2AC11, H2AC12, H2AC13, H2AC14, H2AC15, H2AC16, H2AC17, H2AC20, H2AC21, H2AC25, H2AC4, H2AC6, H2AC7, H2AC8, H2AX, H2BC10, H2BC11, H2BC12, H2BC12L, H2BC13, H2BC14, H2BC15, H2BC17, H2BC18, H2BC21, H2BC26, H2BC3, H2BC4, H2BC5, H2BC6, H2BC7, H2BC8, H2BC9, H3C10, H3C11, H3C12, H3C13, H3C14, H3C15, H3C4, H3C6, H3C7, H3C8, H4C1, H4C11, H4C13, H4C14, H4C2, H4C3, H4C4, H4C5, H4C6, H4C8, H4C9, HADH, HARBI1, HASPIN, HAUS3, HAUS4, HAVCR1, HBA1, HBA2, HBB, HBD, HBE1, HBG1, HBG2, HBM, HBQ1, HBZ, HDAC3, HDGFL3, HEBP2, HELLS, HELZ2, HEMGN, HENMT1, HEPACAM2, HERC5, HERC6, HEXA, HEXB, HEXIM1, HFE, HIC2, HIP1R, HIPK1, HJURP, HK1, HK2, HKDC1, HLA-A, HLA-B, HLA-C, HLA-F, HMBS, HMCES, HMCN2, HMGA1, HMGB2, HMGCL, HMMR, HMOX2, HOXB2, HP1BP3, HPD, HPGDS, HPS4, HPSE, HROB, HS1BP3, HSCB, HSD3B7, HTRA1, HYAL2, HYCC1, ICAM4, ICAM5, ID1, IDH3G, IDUA, IER2, IFI27, IFI35, IFI44, IFI44L, IFIH1, IFIT1, IFIT1B, IFIT2, IFIT3, IFITM1, IFITM3, IFNAR2, IFT172, IFT43, IFT52, IFT56, IGDCC4, IGF1R, IGFBP1, IGLL1, IGSF1, IGSF21, IKZF1, IKZF2, IKZF4, IL12RB2, IL13RA1, IL32, IL40, IL4R, IMP4, INAFM2, INCENP, INF2, INHBC, INKA1, INPP5D, INPP5F, INTS6L, IP6K2, IRAG1, IRAG2, IRAK2, IRF6, IRF7, IRF8, IRF9, ISCA1, ISG15, ISOC1, ISX, ITGA2B, ITGA4, ITGA6, ITGAE, ITGB4, ITGB5, ITM2A, ITPK1, IVD, IWS1, JAK2, JARID2, JCHAIN, KAT6B, KBTBD8, KCND3, KCNE3, KCNH2, KCNJ10, KCNJ11, KCNMB4, KCNN4, KCNQ4, KCTD14, KCTD9, KDM5B, KDM5D, KDM7A, KEL, KIAA1586, KIDINS220, KIF11, KIF14, KIF15, KIF18A, KIF18B, KIF20A, KIF20B, KIF21A, KIF22, KIF23, KIF26A, KIF2C, KIF3C, KIF4A, KIFAP3, KIFC1, KIT, KITLG, KIZ, KLF1, KLF3, KLHDC3, KLHL25, KLHL5, KMT5A, KMT5C, KNSTRN, KNTC1, KRT1, KRT13, KRT18, KRT7, KRT8, KYAT1, L3MBTL3, LACC1, LAD1, LAMA4, LAMA5, LAMB1, LAMB3, LAMP1, LAMP2, LAMP3, LAMTOR2, LANCL3, LAP3, LAT, LCA5, LCOR, LDAF1, LDB1, LDHB, LEAP2, LGALS3BP, LGALS4, LIMD1, LIMS1, LIMS2, LIN28B, LIN9, LINGO1, LINS1, LIPE, LITAF, LMNB1, LMO2, LONP2, LONRF3, LOX, LPGAT1, LPP, LRATD1, LRFN3, LRFN4, LRMDA, LRRC17, LRRC34, LRRC42, LRRC61, LRRC75A, LRRC8A, LRRC8B, LSM14A, LSR, LTBP1, LTBR, LUC7L3, LXN, LY6E, LY6G6F, LYL1, LYPLA2, LYSMD2, LZTFL1, MACIR, MACO1, MACROD1, MAD2L1, MAD2L2, MAF1, MAFG, MAGED4, MAGIX, MAIP1, MALSU1, MAP1A, MAP2, MAP3K12, MAP3K13, MAP3K14, MAP3K2, MAP3K5, MAP4K5, MAP7, MAP7D2, MAP9, MAPK1, MAPRE1, MARCHF3, MARCHF8, MAT2B, MBD4, MBD5, MBNL2, MBOAT2, MBTD1, MCM10, MCM2, MCM5, MCM6, MCM7, MCM8, MCTS1, MDH2, MECOM, MECR, MED1, MED12L, MED13L, MED25, MED28, MEF2C, MEIS1, MELK, METTL1, METTL22, MFSD11, MFSD12, MFSD2A, MFSD2B, MGAM2, MGAT3, MGAT4B, MGLL, MGRN1, MIA3, MICB, MICOS13, MID2, MINDY3, MINPP1, MIS18A, MIS18BP1, MKI67, MKRN1, MLC1, MLF2, MLH3, MLLT3, MLPH, MLX, MMAA, MMACHC, MMP15, MMP16, MOB1B, MOCOS, MOCS1, MORC3, MORC4, MOSPD1, MOV10, MPG, MPIG6B, MPL, MPO, MPP1, MPV17, MPZ, MRC2, MRFAP1, MROH2B, MRPL12, MRPL14, MRPL19, MRPL2, MRPL27, MRPL34, MRPL36, MRPL38, MRPL4, MRPL54, MRPL55, MRPL58, MRPS10, MRPS15, MRPS16, MRPS18A, MRPS18B, MRPS22, MRPS25, MRPS26, MRPS5, MS4A14, MS4A3, MSANTD7, MSH2, MSH6, MSL2, MT1B, MT1F, MT1G, MT1H, MT1M, MTFR2, MTHFD1, MTHFD2, MTMR3, MTR, MTSS2, MTURN, MTX1, MUC1, MUC3A, MUC5B, MVB12A, MVP, MX1, MXD3, MXD4, MXI1, MYB, MYBL2, MYC, MYCN, MYD88, MYH14, MYH4, MYH9, MYL12A, MYL12B, MYL4, MYLIP, MYO18B, MYO1C, MYO5B, MYO6, MYO7A, MYRF, MZT1, N4BP2, N4BP3, NAALAD2, NAGLU, NAP1L1, NAP1L4, NAPRT, NARF, NAT2, NATD1, NAXD, NBDY, NBPF11, NBPF12, NBPF15, NBPF20, NBPF8, NBPF9, NCAPD2, NCAPG, NCAPG2, NCAPH, NCEH1, NCF4, NCOA1, NCOA4, NDEL1, NDRG1, NDUFA12, NDUFAF5, NDUFS7, NDUFV2, NECAB2, NECTIN2, NEDD1, NEFH, NEIL3, NEK7, NEMP1, NEURL1, NF1, NFE2, NFKB1, NFKB2, NFKBIE, NHERF1, NHLRC4, NINJ1, NIPSNAP3A, NKX3-1, NLGN4Y, NNT, NOC3L, NOP10, NPRL3, NQO1, NRCAM, NREP, NRF1, NRG3, NRGN, NRROS, NSD2, NSMF, NSUN2, NT5DC2, NT5M, NTMT1, NTN1, NTN4, NUDT1, NUDT14, NUDT17, NUDT4, NUDT8, NUF2, NUGGC, NUMA1, NUP107, NUP153, NUP62CL, NUSAP1, NXF1, OAF, OAS1, OAS2, OAS3, OASL, OAT, OAZ1, OCIAD2, OGFR, OGFRL1, OIP5, OLFM4, OR2W3, OR4K17, ORC1, ORM2, OSBP, OSBP2, OSBPL11, OSBPL3, OSGIN2, OSM, OSTF1, OTUB2, OTUD5, OXCT1, OXNAD1, P2RX1, P2RY1, P2RY8, P4HA1, PABPC1, PACSIN2, PAN3, PAPSS1, PAQR8, PARP10, PARP12, PARP14, PARP6, PARP8, PARP9, PARPBP, PARVB, PAX5, PBDC1, PBX1, PCCB, PCDH18, PCDH9, PCGF1, PCGF2, PCLAF, PCMTD1, PCNT, PCOLCE2, PCYOX1L, PCYT1B, PDCD10, PDCD4, PDCD5, PDCL, PDE10A, PDE11A, PDE3A, PDE5A, PDGFA, PDGFRB, PDLIM5, PDZD11, PEAR1, PEG3, PELI2, PF4, PFDN4, PFKFB4, PFKM, PGAM5, PGAP6, PGBD2, PGC, PGLYRP2, PGM2L1, PHETA1, PHF19, PHF7, PHIP, PHOSPHO1, PHYKPL, PICK1, PIGQ, PIGR, PIK3AP1, PIK3C2A, PIK3C3, PIM1, PIM2, PINX1, PIP4K2A, PIP5K1B, PITPNB, PITPNM2, PKD2, PKIB, PKMYT1, PLA2G4C, PLAAT4, PLAG1, PLAGL1, PLAGL2, PLCB4, PLCH1, PLCL2, PLD2, PLEC, PLEK, PLEK2, PLEKHF1, PLEKHG1, PLEKHG4, PLK1, PLK4, PLPPR1, PLPPR3, PLVAP, PLXNA4, PLXNB2, PLXNB3, PMAIP1, PMM2, PNMT, PNPO, POC1A, POC1B-GALNT4, POGK, POLA1, POLQ, POLR1C, POLR1D, POLR1E, POLR2A, POLR2B, POLR2K, POMGNT1, POMK, PON2, PPARGC1B, PPBP, PPIP5K2, PPM1D, PPME1, PPOX, PPP1R12A, PPP1R15A, PPP1R3B, PPP2CB, PPP2R2B, PPP2R5A, PRC1, PRDM10, PRDM5, PRDX2, PRG2, PRG3, PRIM1, PRKACA, PRKACB, PRKAG1, PRKAG2, PRKAR2B, PRKCB, PRKCQ, PRMT2IP, PRORP, PROX1, PRR11, PRRT3, PRSS12, PRSS3, PRSS57, PRTN3, PSEN2, PSIP1, PSMA3, PSMA5, PSMB1, PSMB2, PSMB8, PSMB9, PSMC2, PSMC3IP, PSME1, PSME2, PTGER3, PTGS1, PTK2B, PTK6, PTK7, PTPA, PTPN11, PTPN3, PTPN7, PTPRT, PTPRU, PTTG1, PUF60, PWWP2B, PXMP2, PYURF, QTMAN, QTRT1, R3HCC1L, RAB11FIP1, RAB12, RAB17, RAB27B, RAB2B, RAB38, RAB3IL1, RAB44, RAB6B, RAB8A, RABL3, RABL6, RAC1, RAC2, RACGAP1, RAD21, RAD51, RAD51AP1, RAD54L, RAG1, RALBP1, RANBP9, RAP2A, RAPGEF2, RAPGEF4, RARRES2, RASGRP2, RASSF3, RASSF7, RAVER2, RBCK1, RBL1, RBM38, RBM47, RBMS3, RBMX, RBMXL1, RBSN, RCC2, RCOR1, RCOR3, RCSD1, RDH16, REEP6, RELB, RELT, RETREG1, REXO2, REXO5, RFESD, RFTN2, RFX3, RFXAP, RGCC, RGL3, RGN, RGS10, RGS16, RGS18, RGS3, RGS6, RHAG, RHCE, RHD, RHOC, RHOD, RIGI, RIMKLB, RIOX2, RIPK3, RIPK4, RIPOR3, RMI1, RMND5A, RNASE2, RNASE3, RNASEH2B, RNF144A, RNF145, RNF182, RNF2, RNF207, RNF213, RNF215, RNF24, RNF44, RNH1, ROBO2, ROGDI, ROR1, RPA2, RPIA, RPL26L1, RPLP0, RPS6KA5, RRAS, RRAS2, RRBP1, RSBN1, RSRC1, RSRP1, RTCB, RTN3, RTN4R, RTN4RL1, RTP3, RTP4, RUMY1, RUMY2, RUMY3, RUNDC3A, RUNX1T1, S100A16, S100A4, S1PR4, SACK1A, SACK1D, SACK1F, SACK1G, SALL1, SAMTOR, SAV1, SAXO6, SCCPDH, SCLY, SCML2, SCN9A, SCO1, SCP2, SCYL3, SDC1, SDCBP2, SDHB, SDK2, SEC14L1, SEC14L2, SEC14L5, SEC22A, SEC24A, SELENOO, SELP, SEM1, SEMA4D, SEMA7A, SEPHS2, SEPTIN5, SEPTIN9, SERINC2, SERPINB10, SERPINB2, SERPINB8, SERPINF1, SERPING1, SERPINI1, SESN3, SETD7, SFR1, SGCD, SGK3, SGO1, SGO2, SH3BGRL, SH3RF1, SHB, SHBG, SHC2, SHCBP1, SHFL, SHISA2, SHISA5, SHISA7, SHLD1, SHLD2, SHROOM1, SHTN1, SIAH2, SIMC1, SIPA1L3, SIRT1, SKA1, SKA3, SKAP1, SLAMF7, SLC12A6, SLC12A7, SLC13A3, SLC14A1, SLC15A3, SLC16A14, SLC16A9, SLC1A5, SLC22A1, SLC22A16, SLC22A23, SLC22A4, SLC22A7, SLC23A2, SLC24A3, SLC25A12, SLC25A22, SLC25A36, SLC25A37, SLC25A38, SLC25A39, SLC25A40, SLC25A45, SLC25A51, SLC27A4, SLC28A1, SLC2A1, SLC2A10, SLC2A14, SLC2A5, SLC2A8, SLC35C1, SLC35E2B, SLC35F2, SLC35F6, SLC36A1, SLC38A10, SLC38A5, SLC40A1, SLC41A2, SLC44A2, SLC44A3, SLC45A4, SLC4A1, SLC6A6, SLC6A8, SLC6A9, SLC71A2, SLC7A1, SLC7A5, SLF1, SLFN13, SLFN14, SLFN5, SLITRK6, SLU7, SMAD5, SMAGP, SMC2, SMC3, SMC4, SMCO4, SMIM10, SMIM15, SMIM19, SMIM5, SMOX, SMTN, SMUG1, SNAP29, SNCA, SNX10, SNX22, SOCS6, SOD1, SORCS2, SORCS3, SOWAHA, SOX9, SP4, SPA17, SPAG1, SPATA31H1, SPDL1, SPECC1, SPEF2, SPIN4, SPINK1, SPINT2, SPN, SPNS3, SPR, SPRYD4, SPTA1, SPTB, SPTBN1, SPTBN2, SQOR, SQSTM1, SRA1, SRCIN1, SRD5A1, SRFBP1, SRGN, SRI, SSH1, ST14, ST3GAL5, ST8SIA1, STAG1, STAM, STAP2, STARD10, STAT1, STAT2, STAT5B, STBD1, STC1, STEAP3, STIL, STK11, STK17A, STK17B, STK26, STK32C, STMN1, STMP1, STOX1, STRBP, STRIP2, STS, STX1B, STX2, STX7, SUB1, SULT2A1, SVBP, SVIP, SYK, SYNE2, SYNGAP1, SYNGR1, SYNJ1, SYNPO, SYPL1, SYT11, SYT12, SYTL5, TAB3, TACC3, TACO1, TAF3, TAF4B, TAFA2, TAFA4, TAL1, TANGO2, TANGO6, TAP1, TAP2, TAPBP, TAX1BP3, TBC1D10C, TBC1D22B, TBC1D23, TBC1D8, TBX15, TBX20, TCEAL5, TCEANC, TCF3, TCP11L1, TCP11L2, TDRD15, TDRD7, TENT5C, TERF2IP, TESMIN, TESPA1, TET1, TET2, TET3, TEX10, TFCP2L1, TFDP1, TFRC, TGFB1, TGS1, THAP3, THOC5, THRA, THRAP3, THRSP, THUMPD3, TICAM1, TICRR, TIGAR, TIPRL, TJP1, TJP3, TK1, TK2, TLCD4-RWDD3, TLK2, TM6SF2, TMA7B, TMC6, TMC8, TMCC2, TMED8, TMEM131L, TMEM158, TMEM160, TMEM164, TMEM17, TMEM177, TMEM184A, TMEM186, TMEM205, TMEM216, TMEM231, TMEM234, TMEM259, TMEM263, TMEM33, TMEM40, TMEM45B, TMEM53, TMEM63A, TMEM91, TMEM92, TMPRSS2, TMUB1, TNFAIP1, TNFRSF12A, TNFRSF14, TNFRSF19, TNFRSF1A, TNFSF15, TNK1, TOM1, TOP2A, TOPBP1, TOR4A, TPD52L1, TPGS1, TPM1, TPMT, TPP2, TPRN, TPST2, TPX2, TRABD, TRABD2B, TRAF4, TRAK2, TRAPPC8, TREML1, TREML2, TRERF1, TRIM10, TRIM14, TRIM15, TRIM23, TRIM25, TRIM28, TRIM31, TRIM33, TRIM35, TRIM5, TRIM58, TRIM59, TRIM71, TRIM8, TRIP6, TRMT11, TRO, TROAP, TRPC1, TRPM8, TRPV2, TRPV4, TSC22D4, TSLIG3A, TSNAX, TSPAN13, TSPAN32, TSPAN4, TSPAN5, TSPO2, TSPYL4, TST, TTC22, TTC9, TTK, TUBB1, TUBB2A, TUBE1, TUT1, TXN, TXNDC11, TXNDC16, TYMP, TYMS, U2AF1, UAP1, UBA7, UBAC1, UBD, UBE2C, UBE2L6, UBE2O, UBE4B, UBN2, UBP1, UBR1, UBR2, UBXN6, UBXN7, UCP2, UGT1A4, UGT1A6, UGT2B4, UGT2B7, UGT3A1, UHRF1, UNC13D, UNC45A, UQCRC2, UQCRQ, URGCP, UROD, UROS, USO1, USP1, USP11, USP18, USP35, USP51, USP7, UTP15, UTY, VAMP5, VASN, VAV2, VCF1, VNN1, VPS35, VRK1, VRK2, VTCN1, WASF1, WASF2, WDHD1, WDR26, WDR48, WDR76, WDR81, WIPI2, WNK1, WNT11, WRN, WWC1, WWC3, XAF1, XDH, XK, XPO7, XRCC2, XYLT1, YAP1, YOD1, YPEL1, YPEL3, YPEL4, ZBTB34, ZBTB7B, ZBTB7C, ZC3H6, ZC3HAV1L, ZCCHC8, ZDHHC17, ZDHHC2, ZEB2, ZFP36L2, ZFR, ZFY, ZFYVE1, ZIK1, ZIM2, ZKSCAN8, ZMYND8, ZNF14, ZNF154, ZNF175, ZNF177, ZNF185, ZNF229, ZNF23, ZNF257, ZNF273, ZNF304, ZNF350, ZNF384, ZNF415, ZNF419, ZNF43, ZNF430, ZNF451, ZNF485, ZNF486, ZNF521, ZNF543, ZNF550, ZNF581, ZNF593, ZNF660, ZNF667, ZNF678, ZNF681, ZNF684, ZNF70, ZNF704, ZNF706, ZNF711, ZNF730, ZNF749, ZNF774, ZNF81, ZNF83, ZNF850, ZNF853, ZNF888, ZNF93, ZNG1F, ZNHIT6, ZWINT, ZXDB, ZXDC

Column: Table3.xlsx-HM_Gestation-external_gene_name
Genes (748): A4GALT, AAMP, ABHD2, ABI3BP, ABRA, ACTA1, ACTG2, ACVR2B, ADAM9, ADAMTS1, ADAMTS12, ADAMTS16, ADAMTS4, ADAMTS9, ADGRL4, ADPRS, ADRA1A, ADRB1, AFAP1L2, AFF1, AFF4, AHCYL1, AK1, AKAP6, ALDH1A1, ALDH3B1, ALG1, ALKBH4, AMD1, AMDHD2, AMER1, AMOTL2, ANGPT2, ANGPTL2, ANK1, ANKRD17, AOX1, APCDD1, APOA1, AQP7, ARHGAP35, ARHGEF25, ARL2, ARMC5, ARSG, ASB13, ASB18, ASB6, ASNS, ASXL3, ATF7IP2, ATG4A, ATP8A2, B4GALNT3, BCAR1, BCL11A, BCL2L11, BCL3, BEND5, BMF, BMP2, BOLA1, BRAT1, BRF2, BRPF3, BTBD2, BUD13, C11orf87, C11orf96, C19orf44, C20orf96, C21orf91, C4B, C8orf82, CA1, CA2, CACFD1, CAPN1, CAST, CASTOR1, CBX2, CBX8, CCDC102A, CCDC120, CCDC22, CCDC47, CCDC6, CCDC62, CCDC71, CCDC8, CCNH, CCNL1, CD209, CD274, CD59, CDC42BPG, CDH19, CDK17, CDKN1B, CEP85L, CES2, CGNL1, CHAMP1, CHD1, CHI3L1, CHMP1A, CHODL, CHST14, CIMAP3, CIZ1, CLDN11, CLEC2B, CLIC6, CLIP1, CLIP3, CLN8, CNNM3, CNNM4, CNOT3, CNOT9, COG8, COL4A3, COL4A4, COL6A3, COL8A1, COQ10B, CPEB4, CREB5, CREM, CRIP1, CRISPLD1, CRISPLD2, CRTC1, CSDC2, CSNK2A2, CSRNP1, CTDSP1, CTDSP2, CTNND2, CTNS, CTTNBP2, CXCL1, CXCL12, CXCL16, CXXC4, DAB1, DACT1, DALRD3, DCUN1D3, DDIT3, DDX20, DDX5, DHRS11, DHRS3, DIAPH1, DIRAS1, DIXDC1, DLL1, DNAJA4, DNAJB4, DNAJB5, DNMT3A, DOCK3, DST, DSTYK, DTNA, DTX3, DUSP16, DUSP8, DVL2, DYNLT3, EDAR, EEA1, EGR1, EGR2, EGR3, EIF2AK3, EIF3D, EIF3F, EIF4E, ELF3, ELL2, ELOVL5, EMP1, ENSA, EOGT, EPB41, EPC2, EPHA7, ERGIC3, ERP29, ERRFI1, ESRP2, ETAA1, ETF1, ETS2, EXD2, FAM171A2, FAM178B, FAM217B, FAM43A, FAM50B, FANCF, FAS, FBLIM1, FBXO10, FBXW7, FGF13, FGF2, FGFR1, FGFR2, FGL2, FLRT3, FLT1, FOSL1, FOSL2, FRAT1, FRAT2, FRMD5, FSTL3, FUBP1, FYTTD1, FZD1, FZD2, FZD8, GADD45A, GALNT16, GALNT7, GARNL3, GARS1, GATA3, GCK, GEM, GEMIN4, GID8, GIMAP5, GIMAP8, GJA5, GLI3, GLRB, GPATCH3, GPBP1, GPR3, GPR4, GPRC5A, GPX7, GRAMD1B, GREB1L, GRIP2, GTF2F1, GTF3C1, GTF3C4, GUCY1A2, H3-7, HAS3, HBEGF, HENMT1, HERC1, HEXD, HEXIM2, HIC2, HLA-DQB1, HLA-DRB1, HSPA4L, HSPB2, HSPB6, HSPB8, HYAL1, IFRD1, IGBP1, IGF1, IGF2BP1, IGIP, IL2RA, IL4R, ING4, INIP, INKA1, INKA2, INTS5, INTS6L, IP6K1, IP6K3, IPMK, IQCJ-SCHIP1, IRF2BP1, ISYNA1, ITGAX, IZUMO1, JAGN1, JPH1, KBTBD11, KBTBD12, KBTBD6, KBTBD7, KCNQ3, KCTD1, KCTD10, KCTD11, KCTD21, KDELR1, KIF13A, KIF1A, KLF7, KLHL13, KLHL6, L1CAM, LAMA2, LDB1, LDLR, LGR4, LIF, LIMCH1, LIMS1, LIMS3, LLGL2, LMAN1, LPCAT3, LRP2BP, LRRC3B, LRRC51, LRRC61, LRRC73, LTA4H, LZTS3, MACIR, MADCAM1, MAFG, MAFK, MAGED4B, MAGEL2, MALT1, MAP10, MAP2K3, MAP3K1, MAP3K14, MAP4K2, MAPK4, MAZ, MBOAT1, MBP, MBTD1, MDN1, MED23, MEN1, MEPCE, MEST, MEX3B, MGLL, MGME1, MGP, MIDN, MIXL1, MLPH, MOB3A, MPP1, MPST, MRM2, MRPL10, MRPL45, MTUS2, MUC3A, MYC, MYCN, MYG1, MYLIP, MYOC, MYOM3, MYPN, NAT14, NBPF11, NCEH1, NCF1, NCOA5, NDNF, NEK11, NEU3, NEURL2, NFKBID, NFRKB, NFYC, NGLY1, NIPSNAP3B, NKTR, NOA1, NOB1, NONO, NPLOC4, NR1D1, NR1H3, NR4A3, NRXN3, NSUN7, NT5C, NTRK2, NUDT11, NUP62CL, NUP98, NXPE3, NXPH2, NYNRIN, OBI1, OGDHL, OGFRL1, OGG1, OPCML, ORAI3, OSGIN2, P2RX1, P2RY2, P2RY8, PABIR1, PALMD, PALS2, PANK1, PARVB, PATZ1, PCBP2, PCDH18, PCDHB3, PCDHGA1, PCDHGA10, PCDHGA11, PCDHGA12, PCDHGA3, PCDHGA4, PCDHGA5, PCDHGA6, PCDHGA7, PCDHGA8, PCDHGA9, PCDHGB1, PCDHGB2, PCDHGB3, PCDHGB4, PCDHGB5, PCDHGB6, PCDHGB7, PCDHGC3, PCDHGC4, PCDHGC5, PCGF2, PCOLCE2, PDE3A, PDHX, PDLIM5, PDZD8, PEG3, PERM1, PEX6, PF4, PFKFB2, PGBD2, PGLS, PHC1, PIEZO2, PIGA, PIGT, PIH1D1, PIK3CD, PIK3R3, PKD2, PLIN4, PLK3, PNPO, POLR1D, PPA2, PPARGC1A, PPBP, PPFIBP1, PPP1R13L, PPP1R26, PPP1R3D, PPP1R8, PPP2R1B, PPP2R2B, PPTC7, PRDM11, PREX2, PRICKLE1, PRIMA1, PRKACA, PRKCZ, PRKG2, PRLR, PRMT2, PRMT9, PRND, PRR14L, PRX, PSMA3, PSMC6, PSMD11, PSMD12, PSMD7, PTGDS, PTGIR, PTOV1, PTX3, PURG, PVR, PXDNL, PYGO2, QNG1, RAB1A, RAB20, RAB24, RAB42, RAB5A, RAC3, RACK1, RARRES2, RASD2, RASGRF2, RASL11B, RASSF1, RASSF9, RBKS, RBM48, RCAN2, RCC2, RCOR2, RCSD1, RDH14, REPS2, RERG, RETREG2, RETREG3, REXO4, RFNG, RFXANK, RGL2, RHD, RHOBTB1, RNF113A, RNF122, RNF144B, RNF185, ROR2, RPP25L, RPS6KA3, RSRC2, RUBCN, RUNX1T1, S100A1, SAC3D1, SACK1B, SALL2, SAR1B, SBSPON, SCML1, SCN1B, SCPEP1, SCYL3, SDC4, SEC14L1, SELENOH, SELENOK, SEMA7A, SERPINE1, SERTAD4, SETDB1, SF3B4, SFT2D3, SFXN2, SGMS2, SHC3, SHISAL1, SHROOM2, SIRT4, SIX5, SKIDA1, SLC12A7, SLC15A4, SLC1A2, SLC25A25, SLC25A30, SLC25A32, SLC25A6, SLC28A3, SLC31A1, SLC35D1, SLC35D2, SLFN11, SLU7, SMCR8, SMG8, SNCAIP, SNED1, SNX15, SNX18, SNX30, SOCS6, SOD3, SORBS3, SOX11, SOX12, SOX13, SPAAR, SPAG9, SPATA25, SPCS2, SPHK1, SPMIP1, SPMIP4, SRRM3, SRSF6, STAT3, STEAP2, STEAP4, STK39, STOM, STXBP1, SULT1E1, SUPT3H, SURF2, SURF6, SYDE1, SYNM, SYPL2, SYT13, SYT7, SYT9, TADA3, TAF13, TAMALIN, TARS1, TASOR2, TBC1D13, TBCC, TECRL, TEPSIN, TFAP4, TGFB3, THAP11, THBD, TIMM17A, TINAGL1, TM4SF1, TM7SF2, TMEM176A, TMEM176B, TMEM59L, TMIGD3, TNFRSF11B, TNK1, TRA2B, TRIM11, TRIM23, TRIM24, TRIM28, TRIM32, TRIR, TRMO, TSPAN7, TST, TTC39B, TTI2, TUBA4A, TUBG1, TYK2, TYRP1, UBE2QL1, UBE3C, UBE3D, UBE4B, UBTF, ULBP1, ULK4, USP12, USP21, USP27X, USP32, USP36, VIM, VLDLR, VMP1, VPS37D, VSTM2L, VTN, WASHC2A, WASHC2C, WDCP, WNK1, WNT5A, XIRP1, XPOT, XRCC1, YARS1, ZBED5, ZBTB1, ZBTB12, ZBTB21, ZBTB24, ZBTB26, ZBTB34, ZBTB43, ZC3H12A, ZCCHC2, ZCCHC3, ZFAT, ZFP3, ZFP36, ZFP82, ZKSCAN2, ZKSCAN4, ZKSCAN5, ZNF174, ZNF180, ZNF185, ZNF205, ZNF207, ZNF212, ZNF217, ZNF229, ZNF277, ZNF280B, ZNF282, ZNF319, ZNF324, ZNF331, ZNF384, ZNF436, ZNF446, ZNF460, ZNF500, ZNF548, ZNF581, ZNF594, ZNF618, ZNF619, ZNF623, ZNF625, ZNF646, ZNF671, ZNF69, ZNF691, ZNF696, ZNF771, ZNF775, ZNF777, ZNF786, ZNF813, ZNF835, ZNF883, ZNHIT3, ZSCAN29, ZSWIM3
